Gene lists read by software from the paper's tables and supplementary files (Rummagene). Names were converted to human gene symbols, whatever the organism studied; row order is not kept.

Genes (19): RPS13, RPS25, PSMD1, RPS23, RPS15, RPS24, RPS28, RPS27, RPS19, RPS21, RPS16, RPS18, RPS26, RPS17, FAU, RPS5, RPS29, RPS20, HTR1E
Column: 12966_2020_1046_MOESM1_ESM.docx-3-
Caption: strategies developed in MEDLINE were adapted for other databases by an information specialist (see **Additional File for the detailed search strategy**)  Additional file 1. Search strategy (contains details of the search terms used in database searches)

Paper: PMC7798190
